Paper: PMC10315650
Gene lists read by software from the paper's tables and supplementary files (Rummagene). Names were converted to human gene symbols, whatever the organism studied; row order is not kept.

Column: DataSheet1.XLS-ST17-Supplementary_Table_17_Expression_values_of_overlapping_genes_corresponding_to_eQTL-SNPs_for_GERD-MDD_and_MDD-COPD_in_30_tissues; DataSheet1.XLS-ST17-Unnamed_1
Caption: Click here for additional data file
Genes (15): ZCCHC13 APEH SYNE2 GMPPB P4HTM OASL RNF123 KLHDC8B MRM2 AMT WDR6 RBM6 UBA7 SERPING1 SOX3
